Gene lists read by software from the paper's tables and supplementary files (Rummagene). Names were converted to human gene symbols, whatever the organism studied; row order is not kept.

Genes (6): HLA-DQA1 AKR1C3 HLA-DQB1 TMEM39B HLA-DRA GPSM3
Column: fimmu-12-722860.nxml--Gene_name
Caption: APS-1 patients and healthy subjects as most genes were not differentially expressed (Tables 2A, **B**)  Gene expression significantly up or down-regulated in APS-1 patients’ Tregs’ compared with healthy controls (FDR<0.1)TMEM39BAKR1C3HLA-DRAHLA-DQB1HLA-DQA1GPSM3

Genes (5): SKIDA1 GPR15 TMEM39B TLN2 FASN
Column: fimmu-12-722860.nxml--ENSG

Paper: PMC8435668
